Paper: PMC11324703
Source: Rummagene, which extracts columns of genes from supplementary tables. Genes are given as human symbols even where the study used another organism, and not in the table's order.

Column: 11764_2024_1591_MOESM1_ESM.docx-1-Supplemental_Table_2_OSU_Senescence_Nanostring
Genes (29): ADORA2A, B3GAT1, BCL6, BTLA, CCR4, CCR6, CD160, CD200R1, CD244, CD276, CD80, CD86, CD96, CEACAM1, CXCR3, EGR1, EOMES, HAVCR2, IFNG, IL6, IL7R, PDCD1, PDCD1LG2, PVR, RNF128, RORC, TNFRSF18, VSIR, VTCN1
